Source: Rummagene, which extracts columns of genes from supplementary tables. Genes are given as human symbols even where the study used another organism, and not in the table's order.

Genes (23): ACAA1, AGT, ANXA4, ARG1, ASRGL1, BDNF, DLK1, DNER, ENPEP, FABP2, FSTL3, IFNLR1, ITIH1, KLB, LAG3, MFAP4, MMP8, NPPB, PLAT, POSTN, SAT2, SELL, TNFSF8
Column: JAH3-13-e036202.nxml-Table_2-Protein

Genes (8): ANXA4, DLK1, IFNLR1, KLB, MMP8, PLAT, POSTN, SAT2
Column: JAH3-13-e036202-s001.pdf-9-Protein

Paper: PMC11681583
